Gene lists read by software from the paper's tables and supplementary files (Rummagene). Names were converted to human gene symbols, whatever the organism studied; row order is not kept.

Genes (5): LIMK1, MAD2L2, GAPDH, CFL1, ROCK2
Column: main.nxml-Table_1-Name_of_gene

Paper: PMC12147628
